Source: Rummagene, which extracts columns of genes from supplementary tables. Genes are given as human symbols even where the study used another organism, and not in the table's order.

Genes (195): AARS2, ABCA1, ABCC6, ABCG5, ABCG8, ACTA1, ACTA2, ACTC1, ACTN2, ACVRL1, AGL, ALMS1, ALPK3, ANGPTL3, APOA1, APOA5, APOB, APOC2, APOC3, BAG3, BMPR2, BRAF, C1QBP, CACNA1C, CALM1, CALM2, CALM3, CASQ2, CBL, CBS, CETP, CNBP, COL1A1, COL1A2, COL3A1, COL4A1, COL5A1, COL5A2, COQ2, COQ8B, CREB3L3, CSRP3, CUL3, CYP17A1, CYP27A1, DES, DMD, DMPK, DOLK, DSC2, DSG2, DSP, EIF2AK4, ELN, EMD, ENG, FBN1, FBN2, FGA, FGB, FGG, FHL1, FHOD3, FKBP14, FKRP, FKTN, FLAD1, FLNA, FLNC, FXN, GAA, GDF2, GJA5, GLA, GPIHBP1, GSN, HCN4, HRAS, HSD11B2, JPH2, JUP, KCNA5, KCNH2, KCNJ2, KCNJ5, KCNK3, KCNQ1, KDR, KLHL24, KLHL3, KRAS, LAMA2, LAMP2, LCAT, LDB3, LDLR, LDLRAP1, LIPA, LIPC, LMF1, LMNA, LOX, LPL, LZTR1, MAP2K1, MAP2K2, MED12, MFAP5, MGME1, MT-ATP6, MT-CO1, MT-CO2, MT-CYB, MT-ND1, MT-ND4, MT-ND5, MTFMT, MTHFR, MTTP, MYBPC3, MYH11, MYH6, MYH7, MYL2, MYL3, MYL4, MYLK, MYOT, MYPN, NEXN, NF1, NOTCH1, NR3C1, NRAS, PCSK9, PDE3A, PKP2, PLN, PLOD1, PNPLA2, PPARG, PPP1CB, PRKAG2, PRKAR1A, PRKG1, PROC, PROS1, PTPN11, RAF1, RBM20, RIT1, RRAS2, RYR2, SAR1B, SCN5A, SCNN1B, SCNN1G, SDHA, SERPINC1, SGCD, SHOC2, SKI, SLC22A5, SLC25A4, SLC2A10, SMAD2, SMAD3, SMAD4, SMAD9, SOS1, SOS2, SURF1, TAFAZZIN, TBX4, TBX5, TECRL, TGFB2, TGFB3, TGFBR1, TGFBR2, TMEM43, TNNC1, TNNI3, TNNI3K, TNNT2, TOR1AIP1, TPM1, TRDN, TRPM4, TSFM, TTN, TTR, VCL, WNK1, YARS2
Column: mmc1.xlsx-All_Gene-Disease_Pairs-Gene

Genes (196): AARS2, ABCA1, ABCC6, ABCG5, ABCG8, ACTA1, ACTA2, ACTC1, ACTN2, ACVRL1, AGL, ALMS1, ALPK3, ANGPTL3, APOA1, APOA5, APOB, APOC2, APOC3, BAG3, BMPR2, BRAF, C1QBP, CACNA1C, CALM1, CALM2, CALM3, CASQ2, CBL, CBS, CETP, CNBP, COL1A1, COL1A2, COL3A1, COL4A1, COL5A1, COL5A2, COQ2, COQ8B, CREB3L3, CSRP3, CUL3, CYP17A1, CYP27A1, DES, DMD, DMPK, DOLK, DSC2, DSC3, DSG2, DSP, ELN, EMD, ENG, FBN1, FBN2, FGA, FGB, FGG, FHL1, FHOD3, FKBP14, FKRP, FKTN, FLAD1, FLNA, FLNC, FXN, GAA, GDF2, GJA5, GLA, GPIHBP1, GSN, HCN4, HRAS, HSD11B2, JPH2, JUP, KCNA5, KCNH2, KCNJ2, KCNJ5, KCNK3, KCNQ1, KDR, KLHL24, KLHL3, KRAS, LAMA2, LAMP2, LCAT, LDB3, LDLR, LDLRAP1, LIPA, LIPC, LMF1, LMNA, LOX, LPL, LZTR1, MAP2K1, MAP2K2, MED12, MFAP5, MGME1, MT-ATP6, MT-CO1, MT-CO2, MT-CYB, MT-ND1, MT-ND4, MT-ND5, MTFMT, MTHFR, MTTP, MYBPC3, MYH11, MYH6, MYH7, MYL2, MYL3, MYL4, MYLK, MYOT, MYPN, NEXN, NF1, NOTCH1, NR3C1, NRAS, PCSK9, PDE3A, PKP2, PLN, PLOD1, PNPLA2, PPARG, PPP1CB, PRKAG2, PRKAR1A, PRKG1, PROC, PROS1, PTPN11, RAF1, RBM20, RIT1, RRAS2, RYR2, SAR1B, SCN5A, SCNN1B, SCNN1G, SDHA, SERPINC1, SERPIND1, SGCD, SHOC2, SKI, SLC22A5, SLC25A4, SLC2A10, SMAD2, SMAD3, SMAD4, SMAD9, SOS1, SOS2, SURF1, TAFAZZIN, TBX4, TBX5, TECRL, TGFB2, TGFB3, TGFBR1, TGFBR2, TMEM43, TNNC1, TNNI3, TNNI3K, TNNT2, TOR1AIP1, TPM1, TRDN, TRPM4, TSFM, TTN, TTR, VCL, WNK1, YARS2
Column: mmc1.xlsx-All_Gene-Disease_Pairs-HGNC

Genes (53): ABCA1, ACTN2, ANGPTL3, APOA1, APOA5, APOC3, COL1A2, COQ2, COQ8B, CREB3L3, CSRP3, CYP17A1, DOLK, EIF2AK4, EMD, FGA, FHOD3, FKBP14, FLAD1, GJA5, GSN, HCN4, JPH2, KCNJ2, KCNJ5, KCNQ1, KLHL24, LCAT, LDB3, LDLRAP1, MGME1, MT-CO1, MT-CO2, MT-CYB, MYL4, MYOT, MYPN, NEXN, NOTCH1, PDE3A, PPARG, PRKAG2, SAR1B, SCNN1B, SDHA, SMAD2, TGFB3, TNNI3K, TOR1AIP1, TRPM4, TSFM, WNK1, YARS2
Column: mmc1.xlsx-Evidence_for_Curations-Gene

Genes (42): ABCA1, ACTC1, APOB, BAG3, CACNA1C, CBL, CETP, COL1A2, COL3A1, COL5A1, CREB3L3, DMD, DSG2, DSP, ELN, FBN1, FBN2, FGA, FGB, FGG, KCNH2, KCNQ1, KLHL3, LDLR, LOX, LZTR1, MYBPC3, MYH6, MYH7, MYL2, NEXN, NF1, NOTCH1, PKP2, PROC, PROS1, RYR2, SERPINC1, SMAD9, TGFBR1, TTN, TTR
Column: mmc2.xlsx-CVD_Gene_Panel_Variants-Gene

Paper: PMC12810569
